Paper: PMC11363436
Source: Rummagene, which extracts columns of genes from supplementary tables. Genes are given as human symbols even where the study used another organism, and not in the table's order.

Column: 13567_2024_1351_MOESM1_ESM.docx-0-Targets
Genes (6): CLDN5, GAPDH, IL6, OCLN, TJP1, VEGFA
